Paper: PMC6777512
Gene lists read by software from the paper's tables and supplementary files (Rummagene). Names were converted to human gene symbols, whatever the organism studied; row order is not kept.

Column: fgene-10-00905.nxml--Known_gene
Caption: the subsequent section, we present an account of GWAS of HIV-1 as illustrated in **Table 2**  GWAS significant genes associated with HIV-1 acquisition, viral load set point, and progressionHCP5HLA-BHLA-CZNRD1TNXBTNFSDC2DDX40YPEL2TRIM10NOTCH4RNF39C6orf48PSORS1C1MICBSOX5RXRGTGFBRAP1PROX1MICAPSORS1C3AL671883.2 DHFRP2HCG22RICH2PARD3BCCR5CCNG1
Genes (20): PSORS1C1, HLA-C, HLA-B, TNXB, ARHGAP44, TRIM10, CCNG1, CCR5, TNF, RXRG, SOX5, PARD3B, TGFBRAP1, PROX1, SDC2, RNF39, POLR1H, NOTCH4, MICB, MICA

Column: Table_1.docx-0-Chr
Caption: Nonetheless, the study revealed a genome-wide association significance between imputed CCR5-Δ32 and HIV-1 acquisition [**Supplementary Table 1**]  Click here for additional data file
Genes (21): TNXB, RNF39, MICA, RXRG, PROX1, HLA-B, PSG1, CCR5, CCNG1, TGFBRAP1, SOX5, TNF, ARHGAP44, MICB, NOTCH4, POLR1H, HLA-C, TRIM10, SDC2, PSORS1C1, PARD3B
